Paper: PMC6381283
Gene lists read by software from the paper's tables and supplementary files (Rummagene). Names were converted to human gene symbols, whatever the organism studied; row order is not kept.

Column: mBio.02871-18-st001.xlsx-Supplemental_Table_1-Compound_Name
Genes (359): AAK1, ABL2, ACVR1, ACVR1B, ACVR2A, ACVR2B, ACVRL1, AKT1, AKT2, AKT3, ALK, ANKK1, AURKA, AURKB, AURKC, AXL, BLK, BMP2K, BMPR1A, BMPR1B, BMPR2, BMX, BRAF, BRSK1, BRSK2, BTK, BUB1, CAMK1, CAMK1D, CAMK1G, CAMK2A, CAMK2B, CAMK2D, CAMK2G, CAMK4, CAMKK1, CAMKK2, CASK, CDC42BPA, CDC42BPB, CDC42BPG, CDK11A, CDK11B, CDK13, CDK14, CDK15, CDK16, CDK17, CDK18, CDK2, CDK3, CDK4, CDK5, CDK7, CDK8, CDK9, CDKL1, CDKL2, CDKL3, CDKL5, CHEK1, CHEK2, CHUK, CILK1, CIT, CLK1, CLK2, CLK3, CLK4, COQ8A, COQ8B, CSF1R, CSK, CSNK1A1, CSNK1A1L, CSNK1D, CSNK1E, CSNK1G1, CSNK1G2, CSNK1G3, CSNK2A1, CSNK2A2, DAPK1, DAPK2, DAPK3, DCLK1, DCLK2, DCLK3, DDR1, DDR2, DMPK, DSTYK, DYRK1A, DYRK1B, DYRK2, EGFR, EIF2AK1, EIF2AK2, EPHA1, EPHA2, EPHA3, EPHA4, EPHA5, EPHA6, EPHA7, EPHA8, EPHB1, EPHB2, EPHB3, EPHB4, EPHB6, ERBB2, ERBB3, ERBB4, ERN1, FER, FES, FGFR1, FGFR2, FGFR3, FGFR4, FGR, FLT1, FLT3, FLT4, FRK, FYN, GAK, GRK1, GRK2, GRK3, GRK4, GRK7, GSK3A, GSK3B, HASPIN, HCK, HIPK1, HIPK2, HIPK3, HIPK4, HUNK, IGF1R, IKBKB, IKBKE, INSR, INSRR, IRAK1, IRAK3, IRAK4, ITK, KDR, KIT, LATS1, LATS2, LCK, LIMK1, LIMK2, LRRK2, LTK, LYN, MAK, MAP2K1, MAP2K2, MAP2K3, MAP2K4, MAP2K5, MAP2K6, MAP2K7, MAP3K1, MAP3K10, MAP3K11, MAP3K13, MAP3K15, MAP3K19, MAP3K2, MAP3K20, MAP3K3, MAP3K4, MAP3K5, MAP3K6, MAP3K9, MAP4K1, MAP4K2, MAP4K3, MAP4K4, MAP4K5, MAPK1, MAPK10, MAPK15, MAPK3, MAPK7, MAPK8, MAPK9, MAPKAPK2, MAPKAPK5, MARK1, MARK2, MARK3, MARK4, MAST1, MATK, MELK, MERTK, MET, MINK1, MKNK1, MKNK2, MST1, MST1R, MTOR, MUSK, MYLK, MYLK2, MYLK4, MYO3A, MYO3B, NEK1, NEK10, NEK11, NEK2, NEK3, NEK4, NEK5, NEK6, NEK7, NEK9, NIM1K, NLK, NTRK1, NTRK2, NTRK3, NUAK1, NUAK2, OSR1, PAK1, PAK2, PAK3, PAK4, PAK5, PAK6, PDGFRA, PDGFRB, PDPK1, PHKG1, PHKG2, PI4KB, PIK3C2B, PIK3C2G, PIK3C3, PIK3CA, PIK3CB, PIK3CD, PIK3CG, PIKFYVE, PIM1, PIM2, PIM3, PIP4K2B, PIP4K2C, PIP5K1A, PIP5K1C, PKMYT1, PKN1, PKN2, PLK1, PLK2, PLK3, PLK4, PRKCD, PRKCE, PRKCH, PRKCI, PRKCQ, PRKD1, PRKD2, PRKD3, PRKG1, PRKG2, PRKX, PTK2, PTK2B, PTK6, RAF1, RET, RIOK1, RIOK2, RIOK3, RIPK1, RIPK2, RIPK4, ROCK1, ROCK2, ROS1, RPS6KB1, SBK1, SGK1, SGK2, SGK3, SIK2, SIK3, SLK, SNRK, SRC, SRMS, SRPK1, SRPK2, SRPK3, STK10, STK11, STK16, STK17A, STK17B, STK24, STK25, STK26, STK3, STK32A, STK32B, STK32C, STK33, STK35, STK36, STK38L, STK39, SYK, TAOK1, TAOK2, TAOK3, TBK1, TEC, TEK, TESK1, TGFBR1, TGFBR2, TIE1, TLK1, TLK2, TNIK, TNK1, TNK2, TNNI3K, TRPM6, TSSK1B, TSSK3, TTK, TXK, TYRO3, ULK1, ULK2, ULK3, VRK2, WEE1, WEE2, WNK1, WNK2, WNK3, WNK4, ZAP70
